Paper: PMC6443673
Gene lists read by software from the paper's tables and supplementary files (Rummagene). Names were converted to human gene symbols, whatever the organism studied; row order is not kept.

Column: 41598_2019_Article_41524.nxml--Gene
Caption: by T. Jentsch and collaborators were used16. Primers for glaucoma-related genes (MYOC, ELAM-1, MGP), Na+-K+-**2**  Primer sequences, annealing conditions and amplicon lengths for each amplified geneLRRC8AReverseLRRC8BLRRC8CLRRC8DLRRC8EELAM-1MGPMYOCKCNMA1NKCC118S
Genes (10): SELE, LRRC8A, LRRC8C, KCNMA1, LRRC8B, MYOC, MGP, LRRC8D, SLC12A2, LRRC8E
